Source: Rummagene, which extracts columns of genes from supplementary tables. Genes are given as human symbols even where the study used another organism, and not in the table's order.

Genes (9): ADCY3, EFEMP1, EIF2S2, FAM3C, PEPD, PMCH, SLC39A8, TMEM253, TSEN2
Column: mmc2.xlsx-table_s20-Gene

Paper: PMC11240175
